Gene lists read by software from the paper's tables and supplementary files (Rummagene). Names were converted to human gene symbols, whatever the organism studied; row order is not kept.

Genes (111): ABCC1, ACAA2, ACO1, ACSL1, ACSL5, ADRA1A, ADRB2, AFP, ALOX5, AP1M2, AR, BCL2L10, BIK, BIRC5, BNIP3, CA9, CAMK2B, CBS, CD14, CD36, CD4, CDCP1, CDKN3, CEACAM6, COL4A2, CP, CTH, CXCL1, DBH, DPP4, E2F1, EEF1A2, ETV4, FADS2, FGA, FGB, FGG, G0S2, G6PD, GCLC, GDF2, GLUD1, GPER1, GRHL2, GSTP1, HGF, HMGA1, HSPB1, HYAL1, IL13RA2, IL18, IL33, IL6R, ITGA2, ITGA3, ITGB4, ITPR3, KIF2C, LAMB3, LAMC2, LEPR, LGALS1, LGALS3, LGALS9, LPAR2, MAPK15, MELK, MGAT5, MMP11, MMP9, MT1G, MUC1, NCK2, NGFR, NLRP6, NOTCH3, NQO1, NTF3, PBK, PCK2, PDK4, PHLDA2, PHLDA3, PLG, PLK1, PPP2R1B, PROM2, PTHLH, QSOX1, RAB34, RNF152, RPL8, SFN, SLC1A5, SLC2A1, SLC31A1, SLC39A8, SORL1, SPINK1, SRC, SRPX, STEAP3, TF, TGFB2, TIMP1, TNFRSF19, UBE2C, UNC13D, VNN1, VTN, ZNF385B
Column: Table1.xlsx-Sheet1-Gene

Paper: PMC12116470
